Paper: PMC12748369
Gene lists read by software from the paper's tables and supplementary files (Rummagene). Names were converted to human gene symbols, whatever the organism studied; row order is not kept.

Column: 12672_2025_Article_4025.nxml-Table_2-MNC; 12672_2025_Article_4025.nxml-Table_2-EPC; 12672_2025_Article_4025.nxml-Table_2-Degree; 12672_2025_Article_4025.nxml-Table_2-Closeness
Genes (10): CSF2 CXCL10 IL10 CCL2 FCGR3A CCR2 CXCR3 IL7R CCL5 CXCL9

Column: 12672_2025_Article_4025.nxml-Table_2-MCC
Genes (10): CD28 SELL CXCR3 PRF1 CCL5 IL10 CCR2 FCGR3A CSF2 CXCL10

Column: 12672_2025_Article_4025.nxml-Table_2-DMNC
Genes (10): FCGR2B CD2 CD28 CD3E GZMA PRF1 KLRK1 SELL IDO1 CD3D

Column: 12672_2025_Article_4025.nxml-Table_2-BottleNeck
Genes (10): IL10 CSF3 FMOD PCOLCE CCL18 COL18A1 CCL2 IL9 CSF2 TGFBI

Column: 12672_2025_4025_MOESM1_ESM.xlsx-Supplementary_Table_S1-Gene_Symbol
Genes (605): CCL2 FGFR3 CAMP DPYSL3 QPRT MMP9 PDYN DRD1 FUS PTGER2 OPRM1 DRD2 GLUD2 CAMK4 HRH1 JAK2 NLRX1 IL1B MT-ND1 PDGFA PDE10A SYP RBX1 GJB2 SLC6A4 NDNF HCRT GSK3A CACNA1F KCNH1 DPYSL2 PLA2G2A GRM8 OTC LYN NPY GLS FGF2 GRP NDUFB8 PRKCA KIF5C ENO2 SLC12A5 TNKS2 GDNF CAMK1 ENDOG MAP2K4 KCNQ2 SLC12A2 KCNN1 ALOX12 FGFR2 GLRA1 VDAC1 CAT UBE2K ATXN3 NGF LEP SCN2A NRTN ITPR2 MAPK3 SLC12A1 RPS27A PSMC4 CHRNA7 XDH HSPA8 CS NT5E P2RY12 XIAP GRIN1 SMN1 PRKN MAPT GFAP PARG ITIH4 SIRT3 EFS CDK5R1 WFS1 CIDEA MAPK8IP1 FZR1 FAS AKAP9 CLN3 SLC38A6 PRDX3 SOD2 GRIN2A TNFRSF1A MTDH GAD1 SLC25A12 MAP3K13 CACNB3 ADORA1 KYNU GALR2 BAG1 GRINA RYR3 BRIP1 NSF GRIK4 CAMK2G GPT STX4 CALM1 HSPG2 PIKFYVE FXN SLC6A3 MYD88 POMC MYZAP GRM1 SLC1A2 TNFRSF1B SIRT4 BIRC5 CASP14 PIK3R1 GLUL ITPR1 LRRFIP1 ARRB1 DPYSL4 BCL2 WWOX ATP5IF1 GSR GRM5 SMO DLG3 SERPINE2 BAD IL1A TMEM147 TERT ARHGEF2 MCF2 OR4D2 GLRB MTOR HMOX1 TAX1BP3 APLNR CCNB1 CAPN1 CCNA1 OPRD1 GRIN3B SLC1A3 CUL1 HSPA5 TRPV4 KYAT1 P4HB PPARG SETD2 ATF6 P2RX7 ANG GRM3 IL13 CHAT EIF4EBP1 BDNF PRKACB MAP2 HSPA4 DLG2 CNR1 SLC2A3 RNF146 KIDINS220 CAPNS1 CACNB4 GHSR CDKN3 NR3C1 PICK1 SNAP23 CYP19A1 PRKAB1 EFNA3 PRL TRPM2 CRIPT LGALS8 PRNP AKR1A1 GAL APOD NTRK1 NPTX1 PDGFB GRIK3 GRIK1 CYP1A2 HAP1 MAOB DNAH8 DNM1L PRKCB FOSL2 COX5A PSEN1 MAPK9 HDAC9 ADRB1 PIK3CG ENO1 UBE2D2 MAP2K1 BCAT1 CASP2 SLC25A13 FYN CUL7 MT-CO2 MAPK14 ANXA2 APLN BLVRB SLC8A1 MALT1 HSPA9 MPP1 NCAM1 FAAH SST PDIA2 PLG SSTR5 CXCR4 CHKA HSP90AA1 OPTN PRKCG CYP2D6 SLC9A1 CYSLTR1 ATXN1 PANX1 NTSR1 HMGCR PAWR VAPB GRIP1 PVALB CYCS SREBF1 CASP3 PTPA INS CCK NTF4 CPEB3 SNAP25 SLC1A4 NMNAT1 PSPN NOS1 NFKB1 REST GRIN2C NDOR1 MAOA ADCYAP1 PRKAA1 ATN1 SIRT1 SLC24A1 SETX GRIK5 SLC1A7 HRH3 PRKAA2 TUBB3 STX1A ICE2 UBE2I JUN PON2 PLAT HSPA14 RILPL1 AGRP FOLH1 GRIA2 GRM7 NTF3 FGFR1 GRIA1 PTGS2 HPDL PTGS1 VAMP1 TGM2 PRKACG HRH2 PARP3 NFE2L2 HTR1A OPA1 ACP1 APP C9orf72 HTR2A PTEN NAIP ALS2 BCAT2 CNTF SLC7A10 SLC1A5 HTT PRR7 GAP43 IGF1 MAP2K3 UBE2L3 CAPN5 PLA2G4A C17orf107 NOS3 CAPN3 RHOT1 ATP7A SRD5A1 BAK1 KCNN3 NEFH ACTG1 PAK1 SKP1 CCNE1 EEF2 SDHB CX3CR1 CDK20 KITLG PML GRIK2 BAX SLC16A1 CYP2E1 RYR2 BIRC3 ATP1A2 KARS1 ADAM17 ATCAY SCN1A DNASE1 SRR CYBB WNT1 DCX NONO TNKS CALB1 NTRK2 ZDHHC17 G6PD SMPD1 DKK1 BCL2L15 AVEN EPOR HIP1 HIF1A TIMP3 ARTN DBN1 LRRC8A SHH DUSP19 CASP6 SPTBN2 CACNA1S EDN1 SRC IL6 SLC6A19 ATP5MF UBE2G2 KEAP1 TUBB AGK H1-1 PIK3CB CHRNB1 DAO SOD1 UCP2 CCL3L1 CTNNB1 PPP1CA F10 NGFR IRS1 TF TAT GAS1 PATJ SELENOS CNR2 FBXW7 NMNAT2 VEGFA CASP8 F5 CREBBP TARDBP STX1B BCL2L1 MPP2 GRIN2B TP63 MTHFR GRM6 CDK5 REG3A CHRNE MAPK8 HECTD4 TP53 SLC1A6 ADK NDUFS4 MAP3K11 COX10 PTPN5 DCTN1 SHMT2 APAF1 SLC1A1 SLC17A6 EIF4E NPY5R MYOC PSEN2 DAPK1 SIGMAR1 CALB2 BECN1 CASP9 KNG1 BCL2L2 GAPDH RRAS GRIN2D DLG1 MIF RET PRKACA EPO SLC4A4 SLC8A3 H3-4 GRIN3A TGFB1 KCNN2 ITGAM HMGB1 EGR1 IL1R1 GLRX ACTN2 NDRG2 SLC24A3 ADAM10 MAP2K7 SPHK1 DUSP1 BTG2 APOE GUK1 CP ACHE UNC5D AKT1 PLEK TH ADORA2A RYR1 EIF4G1 CREB1 LMNB1 F2R EEF2K KIF5B PARP2 SLC2A1 CAST SPTAN1 SOX2 ADPRS S100A4 CX3CL1 KCNJ5 TFAP2A GRM4 NTRK3 SUMO1 PTPN3 CHPT1 MMP10 CDKN1B CTH INPP4A IL17A CAMKK2 CLU ESR1 SPP1 GCDH MBL2 TNF NPY4R UCHL1 GCOM1 MAPK1 GAD2 SERPINF1 PINK1 GRK2 GPHN PTGER1 GLUD1 LNX1 GRM2 ALOX5 ASIC2 CAPN2 PTPN11 CYP3A4 CACNB1 DUSP3 PON1 IDE ANXA5 SERPINI1 PLCB1 TIMP1 LSM2 TRAK1 IL1RAPL2 ADA CACNA1D OGDH SLC7A11 GRIA4 ODC1 PARK7 ADCY10 VRK3 BIRC2 GAMT H1-2 ATP2A3 CACNA1C NUDT6 NOS2 SLC38A2 VAMP2 AQP4 PPP1R1B EEF1A1 PDE4A CYP2J2 CRH FGF1 FOS ACMSD AIFM1 DLG4 PON3 SNCA SGK1 ADARB1 UBE2N SACS NTS GOPC GRIA3 MAP3K10 PARP4 LRP1 PARP1 BCL2L11 STXBP1 LRRK2 SLIT2 LAMC1 MAPK10

Column: 12672_2025_4025_MOESM1_ESM.xlsx-Supplementary_Table_S2-Gene_Symbol
Genes (21): NOS2 PRR7 GRIN2B PIK3CG GRIN1 GRIA1 SLC1A2 BDNF BCL2 HTT MAPT PRKN RNF146 NTRK2 FOS JUN GDNF GRIN2A NOS1 GRIA2 DLG4
